Gene lists read by software from the paper's tables and supplementary files (Rummagene). Names were converted to human gene symbols, whatever the organism studied; row order is not kept.

Genes (10): STAT5B, ARID1A, STAT3, TP53, ASXL3, KRAS, BCOR, JAK3, EP300, DDX3X
Column: 13045_2017_Article_452.nxml--Gene
Caption: of next generation sequencing, the mutational landscape of NK/T-cell lymphoma becomes better defined (Table **1**)  Somatic gene mutations identified in NK/T-cell lymphomaDDX3XJAK3STAT3STAT5BBCORMLL2TP53KRASASXL3ARID1AEP300

Paper: PMC5391564
